Paper: PMC6682502
Gene lists read by software from the paper's tables and supplementary files (Rummagene). Names were converted to human gene symbols, whatever the organism studied; row order is not kept.

Column: WJSC-11-383.nxml--Marker
Caption: In ovarian cancer many markers are used to confirm the presence of CSCs (Table **1**)  Putative ovarian cancer stem cell markers and their relevanceCD24CD44CD117CD133EpCAMROR1ALDHSOX2OCT4NANOGMYCABCB1, ABCG2
Genes (9): CD24, CD44, KIT, MYC, NANOG, POU5F1, PROM1, ROR1, SOX2
